Gene lists read by software from the paper's tables and supplementary files (Rummagene). Names were converted to human gene symbols, whatever the organism studied; row order is not kept.

Genes (65): MAFK, TNFSF9, NDUFA8, SERP2, JAZF1, VIRMA, EIF4A2, MTFR1, OLR1, KRT10, DKK1, ADAMTS1, LUZP2, TFPI2, PLAU, ESRRA, ARG1, HAUS7, FAM43A, ACOT9, TNFAIP3, RRS1, ELL2, SLC25A32, NKRF, TSPAN8, C5AR2, SLC1A3, CPM, F2R, EDARADD, CIMAP3, GLP2R, HMGB3, ADAMTS5, GXYLT2, SSX5, TMEM70, MTSS1, C1orf146, MAGEA1, FHL1, INO80C, STAT5B, ZNF334, KRT31, IL3, PTGER2, NPR3, MITF, COX6C, OR2T27, CDH1, BMPER, LMOD2, EREG, PCID2, LDLRAD2, LMO7, CRIM1, KLRC2, UCN3, MFSD12, NALCN, TMEM38B
Column: 41598_2022_25102_MOESM4_ESM.xlsx-Sheet1-Supplementary_Table_1_List_of_all_upregulated_DEGs
Caption: Supplementary Information 4

Genes (42): ZNF780B, GRID2, TAF6L, BTBD3, CEP135, TTC4, HHLA2, NLN, AJAP1, SYNC, ATPSCKMT, DNASE1, TRIM14, TNFRSF19, GCNT7, RAB26, GDF3, FCN2, CFTR, EPG5, MFAP3L, TUBB6, RASA3, HAUS7, REG1A, ZNF382, USP45, EHD4, BRMS1L, GNB5, MKI67, KIF9, VPS50, H2BC3, JPH3, AVEN, ANKH, HFE, CD226, CENPV, CBARP, CCK
Column: 41598_2022_25102_MOESM4_ESM.xlsx-Sheet1-Unnamed_1
Caption: Supplementary Information 4

Genes (80): MPHOSPH6, TRIB1, ZNF697, BRD2, PPP1R15A, H2BC11, RTKN2, BAG3, JUN, SYNDIG1L, GDF15, PAOX, BTG2, RAB35, LAMB3, EGR1, MTPAP, KLF6, H4C15, DUSP10, ACO2, MRPL27, KCNK3, PPRC1, HBEGF, FILIP1L, KLF10, RHOB, TSPAN32, UBE2J2, ELMOD2, H4C5, SGK1, C21orf58, SEMA6B, CCN1, TMEM11, SUPV3L1, TLE6, INTS6, PSMD11, IER2, PITX1, RAP1GAP, ZNF7, SERTAD1, KLF8, H3C7, SACK1G, SRSF3, PERP, IRS1, SP3, EXOC6, HES1, RPP38, DDAH2, HSD17B14, OTUD1, ABHD12, KIF9, MAML3, OSM, TNFRSF8, SYT7, H3C4, PHLDA1, CHERP, PLPPR2, ZFP36, EGR4, BCL6, RPS6KB1, RSRC2, SLAIN2, H4C8, EMC6, H2AC6, TBX18, TIMM23B
Column: 41598_2022_25102_MOESM4_ESM.xlsx-Sheet1-Unnamed_2
Caption: Supplementary Information 4

Genes (54): TYROBP, TESC, OSER1, PPP1CA, METRNL, PSTPIP2, TMEM41A, CD52, CD160, XCL1, NAB1, UTP4, SNCB, FES, ERN1, FTL, CKB, BCL7A, TMEM185A, HK2, ANAPC11, FMR1NB, ZSWIM7, FOSB, CCL5, CEBPD, FMO1, AEN, COLEC10, AVPI1, NDUFAF3, RPS6, CCSER2, GJC1, TZMP1, PRAP1, EIF1B, ACOT8, BTG1, PCSK1N, PPP4R3B, HLF, XCL2, CYP27A1, SPIDR, NIP7, EIF1, CAMK2B, ADRA1D, RHAG, CIART, DOK5, KIR2DS2, SHCBP1L
Column: 41598_2022_25102_MOESM4_ESM.xlsx-Sheet1-Unnamed_3
Caption: Supplementary Information 4

Genes (10): TIAM1, SEC31B, TAS2R14, ADRA1D, ADAMTS1, SYNRG, GNB5, GLI1, AAK1, JAZF1
Column: 41598_2022_Article_25102.nxml--Causative_pathogen
Caption: predicted by this tool were excluded from this study. Out of the 26 domains, **3**  Predicted protein domains, sequence length, e-values and details of the structural modeling tools used to model their 3D structuresUpregulated common proteinsKIF9BRD2Downregulated common proteinsNFIBRAPH1PIK3R3AP1G2RAB3IPMCF2LUpregulated hub proteinsOLR1JAZF1ADAMTS1GNB5GCNT7HIST1H2BCRPS6ADRA1DDownregulated hub proteinsPIK3R1TIAM1CD44GLI1TAS2R14ADCY2AAK1SYNRGSEC31B

Genes (24): AAK1, OLR1, ADAMTS1, PIK3R3, ADRA1D, ADCY2, BRD2, CD44, GCNT7, TIAM1, RAPH1, MCF2L, GLI1, JAZF1, SEC31B, TAS2R14, KIF9, AP1G2, PIK3R1, NFIB, RAB3IP, GNB5, SYNRG, RPS6
Column: 41598_2022_Article_25102.nxml--Proteins

Genes (124): PIK3R3, CSPG4, PLXNA2, NQO1, MAPRE2, SBK2, HIP1, CASTOR2, PIK3CD, RGP1, ATP6V0A1, PLLP, TCF25, GLUL, ADCY5, HEXIM1, ZMYM3, VDR, SLC7A11, GMPR, NCCRP1, TMEM116, ZFAT, SYNJ2, DHCR7, EML5, UBA1, OLFML1, PGM5, SPARC, MYH10, SPINK4, A2M, MAGI3, SHPK, PADI3, FOXO3B, SMC1A, SEMA3B, NFIB, MAP2K5, ATP8B2, ODC1, SNAPC3, ZNF675, PTBP2, ZNF254, ADGRG1, PPM1L, TIAM1, WFDC1, C3, BPTF, HNRNPA3, PI4KA, INPP5J, LGALS3BP, MYO5C, EBP, SMPDL3B, PODXL, MBD5, MBOAT1, AIF1L, ARRB1, PRDM1, OR4M2, CRMP1, SLC43A1, JAZF1, SALL4, PKIG, CYB5R2, ZNF730, RAB11FIP1, AP1G2, EGR1, WBP1L, RNFT2, LY6E, LRRFIP1, PLD1, BRD10, LYPD6B, MYO18A, IER3, TMEM37, CNTLN, MAZ, MAP3K15, MRPS18A, CNTNAP4, RAPH1, SEMA4B, FASN, ARHGAP12, MSI2, ARSG, C1orf146, NDUFB11, HES1, GCN1, PIGO, SLC7A2, SHROOM3, SERPING1, CHRNA9, PLCXD1, NF1, WDR13, KAT6B, TGM2, DCAF11, CDH2, NLK, ABCC3, ZNF420, PIK3R1, SAMD9, FNBP4, ACP3, CPEB4, DHCR24, CRIP2
Column: 41598_2022_25102_MOESM5_ESM.xlsx-Sheet1-Supplementary_Table_2_List_of_all_downregulated_DEGs
Caption: Supplementary Information 5

Genes (104): CFAP221, BACE1, EFHB, TPD52, RAB3IP, NPNT, ACADL, RAPGEF5, ANGPTL1, OGFOD1, DNAI1, SLC44A4, MAB21L2, FCAMR, DEFB129, FSCB, KCNMA1, ATP4B, DRC11, ARHGAP28, ABCG4, UBE3C, UBQLN3, BMP1, MEIOC, PYM1, GPATCH2, HS6ST3, VWA3B, IGF2BP1, ZNF696, APOC3, GALNT5, MROH8, SMOC2, TAS2R14, PLXNB2, DEPDC1, EXD1, PCDH15, NRP1, PAPPA, PERP, RAD9B, ABCB5, CALN1, ANKFY1, TLL1, RAPH1, ERBB4, PKP3, NTRK2, GPR37, PODN, TSSK1B, ZNF608, INTU, PRSS2, NPBWR2, NFIB, FN1, UBE2T, CCSER1, SLC28A2, CD44, PLAC1, ATOH7, NAV1, CHRNB3, CACNA1G, GHR, RDM1, DLGAP1, ART4, MYH11, CEP152, GBA3, ID4, INSM2, ACAN, SLC35F4, RORB, TEX101, CCDC149, NFIX, BCL2L2, RCAN1, EGR4, TRUB1, EPB41L1, PIK3R3, GDF11, ZNF443, EPHA3, SPATA9, E2F8, LMO7, CHST5, CDKL3, GLI1, HECW1, ARHGAP29, ZNF853, ZNF536
Column: 41598_2022_25102_MOESM5_ESM.xlsx-Sheet1-Unnamed_1
Caption: Supplementary Information 5

Genes (72): SLC30A8, AQP12B, LAMA4, PDZD9, PON3, MBP, ADCY2, PRDX3, KRTAP4-12, GNAO1, SPEF2, TINAG, BPIFA3, F9, KRTAP9-4, SPON1, MCF2L, APBB2, SORBS2, SSBP2, TDRD1, FAM117B, BACH1, ASB12, RNASEH2B, SPCS2, TRMO, ATXN3, NAPEPLD, GPR15LG, ZGRF1, UBL3, PDE5A, CYP3A5, EPPIN-WFDC6, TCAF1, ERMN, ZNF302, MS4A1, EML4, PIWIL2, ITSN2, LCE1E, FAM120A, ZNF418, ZNF550, RAB11FIP3, MUC13, KIF23, PLXDC1, SORBS1, ARHGEF28, SEZ6L, RHOBTB3, NEDD4L, SP4, LAIR2, MEDAG, DSCAML1, MAPK10, TAF1L, KIF6, PCBP2, MAP10, AAK1, PITPNC1, CFHR4, EGFR, DEFB129, HIF3A, WIPF3, FANCA
Column: 41598_2022_25102_MOESM5_ESM.xlsx-Sheet1-Unnamed_2
Caption: Supplementary Information 5

Genes (100): MOB3B, SLC71A2, ATXN7L1, PABPN1, DCLRE1C, ZNF789, RBM33, NSMCE4A, CHKA, NPAS2, NDUFB4, SYNRG, HEMK1, TECPR2, ZDHHC21, RFX2, SLC7A11, AGBL3, PCGF3, CEP43, FKBP11, SEC31B, CNPY4, ANOS1, TRAM2, RAB3IP, MUC4, KLHL24, SLC23A3, MYRFL, MYO10, MTRR, FBRSL1, CA12, ZNF394, STARD4, BCAR3, RDH11, MCF2L, E2F7, H3C6, CLHC1, C18orf54, FYRD1, NOS1AP, ADCY6, CLDN1, PSMG4, RPS6KA3, OSBPL3, WFDC3, SCD, GRAMD4, PGPEP1, STAT6, FSD1L, SCOC, MUC1, HELLS, CAPN8, TMEM219, DCTN2, DAPK2, USP48, ATP8A1, ZNF718, GAPVD1, SREK1, IST1, SLC16A5, LRRD1, GGCX, GNRH1, DENND11, CATSPERB, CLCN6, COX15, CENPU, SYNGR4, FDFT1, XKR6, FLVCR1, SLC33A1, ZNF544, LUC7L3, SLX4IP, ZBTB40, ELOVL6, UNC5CL, ITGA2, TMEM87B, C3orf52, HMGCR, TOP6BL, AP1G2, ABO, CEP152, CACNB2, SEL1L, PRIMPOL
Column: 41598_2022_25102_MOESM5_ESM.xlsx-Sheet1-Unnamed_3
Caption: Supplementary Information 5

Genes (20): GNB5, JAZF1, SEC31B, ADAMTS1, ADCY2, GLI1, RPS6, AAK1, PIK3R3, OLR1, CEP152, BRD2, CD44, NFIB, RAB3IP, PIK3R1, RAPH1, SLC7A11, TIAM1, SYNRG
Column: 41598_2022_25102_MOESM11_ESM.xlsx-Sheet1-Supplementary_Table_9_Identified_miRNAs_micro_RNAs_that_might_influence_the_expression_pattern_of_the_DEGs
Caption: Supplementary Information 11

Genes (28): PIK3R3, SEC31B, HAUS7, RPS6, OLR1, BRD2, JAZF1, GCNT7, ADRA1D, CD44, KIF9, AP1G2, ADAMTS1, TAS2R14, MCF2L, CEP152, RAPH1, GNB5, TIAM1, ADCY2, SYNRG, PIK3R1, SLC7A11, RAB3IP, NFIB, AAK1, GLI1, DEFB129
Column: 41598_2022_25102_MOESM10_ESM.xlsx-Sheet1-Supplementary_Table_8_Identified_TFs_Transcriptional_Factors_that_might_influence_the_expression_pattern_of_the_DEGs
Caption: Supplementary Information 10

Genes (80): E2F1, NFIL3, PRRX2, FOXL1, PRDM1, NR2F1, HNF4A, ARID3A, FOXA1, SREBF1, USF1, TEAD1, POU2F2, SREBF2, SOX17, YY1, ZNF354C, E2F6, KLF5, NFKB1, NKX2-5, PBX1, HLF, STAT1, FOXC1, PDX1, RELA, GATA3, NHLH1, NRF1, FOXO3, NFYA, TFAP2A, IRF2, SOX9, REL, SRF, MEF2A, INSM1, NFIC, USF2, CREB1, ELK1, RREB1, TP63, CTCF, HOXA5, FOS, NKX3-2, BRCA1, HNF1B, NKX3-1, ELK4, PAX2, FOXF2, CEBPB, NR4A2, KLF4, STAT3, TFAP2C, REST, FOXI1, HINFP, ESR1, PLAG1, FEV, SP1, IRF1, TP53, FOXD1, JUND, MAX, GATA2, SRY, PAX6, SPIB, PPARG, EGR1, JUN, ESR2
Column: 41598_2022_25102_MOESM10_ESM.xlsx-Sheet1-Unnamed_1
Caption: Supplementary Information 10

Paper: PMC9726901
